Paper: PMC12674412
Gene lists read by software from the paper's tables and supplementary files (Rummagene). Names were converted to human gene symbols, whatever the organism studied; row order is not kept.

Column: LABT_A_2290521_SM1201.docx-1-Gir
Genes (7): CLIC1, PRB3, MSH5, C6orf47, ID1, GPANK1, BAG6

Column: LABT_A_2290521_SM1201.docx-7-Gene
Genes (18): CDH13, NFIB, LCP1, RPS6KA2, CACNA1D, RAB20, FAM13A, MAP4, ELOVL5, OSBPL10, FHOD3, ARHGEF4, GNA14, FYB1, STARD10, GHRHR, CP, XCR1

Column: LABT_A_2290521_SM1201.docx-8-Gene
Genes (15): TOX, ESR1, SOWAHC, APAF1, NOSTRIN, RBMS3, PRKD1, TGFB2, XCR1, GHRHR, MAPK10, CACNA1D, ZGLP1, CLEC18C, ABCC1

Column: LABT_A_2290521_SM1201.docx-9-Gene
Genes (41): GNAQ, PALS1, GUCY1A2, SNTG2, SP4, TMEM132C, ATRN, ASTN2, ASL, NCAM1, PARG, LINGO2, LDB2, XCR1, PLXNA4, TLE1, TRIM33, DISP1, MAPK10, TMEM154, CDH13, ELOVL5, IL12RB1, CAPN5, RNF20, TOX2, VTCN1, GRB10, FAM13A, VCP, TGFB2, ADAM22, PHLDB2, ROBO2, DOCK9, DSCAML1, RPS6KA2, TMTC2, IL12B, MAP4, NOD1

Column: LABT_A_2290521_SM1201.docx-11-Gene
Genes (86): RPL3, FYB1, GP2, ACBD6, COL4A1, CTDSPL2, IL12B, NOD1, GUSB, GINS3, ROBO2, NOSTRIN, GRID2, BCL11A, CHMP4C, GRIK5, SMYD3, PLB1, PTPRN2, ABRACL, DOCK11, IPO7, PUS10, OGDHL, COL13A1, CP, CNKSR3, VKORC1L1, SKAP1, MAMDC2, TBC1D22A, PARG, EVA1A, SH3RF3, CACNA1B, BBX, GNA14, DTNA, HLTF, MARCHF3, CD109, GFRA1, KLHL13, MARCHF4, ARID3A, GCFC2, TMEM41B, SCHIP1, RPS6KA5, VPS13A, GHRHR, CELF4, ECT2L, ASL, IBTK, XPR1, CHDH, SEC31A, FSTL4, COL4A2, CDH13, SANBR, PTPN13, GPR141, CACNA1D, LANCL3, MINDY4, LDB2, CRCP, ARHGEF4, PAH, ZMAT4, MYO5B, SLC6A14, TMEM132C, GRIA4, ITPR1, UBA2, RAB20, WWTR1, MAP4, SYTL5, MAP3K3, WDR44, MAPK4, OPCML

Column: LABT_A_2290521_SM1201.docx-12-Gene
Genes (75): SETD6, CHD7, NFIB, LCP1, KDM2B, TSGA10, ADAM22, OR2J2, ULK4, FSTL4, MAP4, RANBP17, XCR1, NDRG4, LRRC63, SEMA3A, UNC13B, KCNIP1, KCNQ4, BATF3, TMEM132C, FAM120A, STARD10, THUMPD3, HERC4, CAMKK2, SCAMP4, METTL25, SERINC1, GINS3, PKIB, PRKD1, UGT2A1, DNAJC12, ARHGEF4, OSBPL3, FHIP1A, IFT81, STIM2, AFF4, SMARCC1, GCFC2, SP4, UNC93A, TLE1, TRAK1, VTCN1, SCMH1, TMEM154, SRGAP3, CTNNA3, ZC3H13, FANCG, FYCO1, ZNF407, CSNK1G2, PDE7A, PIGO, SPON1, KIAA1614, SNX29, RPS6KA2, TMTC2, EYA2, P2RX7, CNOT1, TUSC3, PDE2A, ZFAND4, RNF34, GSDME, CDCA7L, NWD1, VCP, RAB2A

Column: LABT_A_2290521_SM1201.docx-13-Genes
Genes (98): B3GALT1, FAM13A, RBMS3, ICAM5, TRIM33, KCNK9, ASIC2, KIF6, ABCA10, FMO3, PDZD2, KIAA0825, GREB1L, ERN1, SLC7A1, ABCG5, MED31, SORCS2, HS3ST1, MEGF11, IL38, FHOD3, CDK13, PALS1, CCSER2, WDFY2, ZCCHC7, SLIT1, IL12RB1, SCG5, TJP2, PDS5A, FDX2, ATRN, CAPN5, TOX2, TGFB2, CLEC18C, PHLDB2, APAF1, ASTN2, SNTG2, ADAMTS9, TNNI3K, INPP4B, ADAMTS13, SHLD1, NOTO, NEDD4L, SULF1, LINGO2, SPTLC3, RNF20, CABLES1, PLCB4, DHRSX, ADAMTS2, MAPK10, KCNK3, ELOVL5, NCAM1, SLIT3, GUCY1A2, MTCL3, PLXNA4, GNAQ, ARHGAP23, DSCAML1, ZGLP1, TSPAN3, DNAH8, DOCK9, GPC3, ANKRD55, MARCHF4, ESR1, GRID1, PPM1L, RBPJ, MALRD1, WLS, RABGAP1L, CTXND1, SMYD5, TNIK, UBXN6, MAP3K14, FMNL2, GALM, TCF7L1, ABCC1, DISP1, MAN1A2, AK7, KLHL18, PLG, GRB10, OSBPL10

Column: LABT_A_2290521_SM1201.docx-14-Gene
Genes (6): TMEM132C, MAP4, GINS3, FSTL4, GCFC2, ARHGEF4

Column: LABT_A_2290521_SM1201.docx-23-Genes
Genes (7): CTNNA3, XCR1, RPS6KA2, PRKD1, GDA, CSNK1G2, UNC13B
